Gene lists read by software from the paper's tables and supplementary files (Rummagene). Names were converted to human gene symbols, whatever the organism studied; row order is not kept.

Genes (2238): ARMCX4, HCN2, ADIPOR2, LMBR1, FDX1, HS3ST1, B3GAT2, ANP32E, CD3D, LRRTM2, S100A10, TFG, PRKACB, MMD, ACTL7B, ILDR1, EIF4EBP1, MSH4, CD226, GNPDA1, VOPP1, AKAP10, PRSS3, ARHGAP1, ATP6V1C1, SMYD3, BICRA, HTRA3, C16orf95, CLEC9A, CHAC2, IL7, CD36, DIP2B, CEP78, LANCL3, LRRIQ1, IRAK1BP1, EXT1, MDM2, MUL1, FBXO21, HUWE1, SLIT2, LRMDA, IGFBPL1, NR1I2, GCM1, MAB21L2, CYB5R2, OGFRL1, ALOX5AP, CFL2, NSD3, DESI2, DMXL1, TANK, ZMYM4, ZNF281, TBPL1, BCL2L11, STXBP6, RASA2, ZDHHC13, CHD6, BTN1A1, GAS7, SRGAP1, TNRC6C, DPP6, HOMER3, GLCCI1, SHISA5, PIK3R3, ADGB, SMN2, MICAL3, DNAH5, CYTIP, EIF3E, ALOX5, RAB11FIP4, NFIC, TRAF6, STT3B, SHROOM4, CYP2U1, QSOX1, EMB, RTP2, AGTPBP1, RBBP7, PHF3, MEGF9, ZBTB24, SUCNR1, NIM1K, RD3, EGLN3, RASSF3, SLCO3A1, TMSB15B, ABCA8, NELFCD, PGM1, RNASE10, ADD2, SYT10, JDP2, CASC3, GPM6B, ARL4A, RNASE12, PAGE4, GPCPD1, KLHL18, GOLGA1, WDR88, CCNB2, SLC29A2, PACSIN2, NADK2, GDF10, PYROXD1, STAG1, CLMN, PCMTD1, PHLPP1, PTPN21, SH3BGRL, BCAS4, PIGM, TACSTD2, CEP76, FCHSD2, DDIT4L, PGAP1, HSD17B10, PRAG1, LYZL6, ADRB2, SSR3, TMPPE, KRAS, BMERB1, SACS, TTC7B, BANK1, MRE11, IFNW1, ANKHD1, UTP20, IRF2BP2, APOBEC3C, MPPE1, SNX29, HDAC2, NTM, STK39, SLC35D1, SFMBT1, TBC1D8, MYLK3, RSPH3, SPINK1, ZNF25, SCGB3A2, FZD9, SPPL3, RERE, SLC25A36, CLN8, FAM168A, ZNF808, LPP, ARHGAP20, MCC, YME1L1, TAOK3, FUNDC1, ATP10D, FPGS, CDK5RAP2, PDZRN4, NT5DC3, NUP210, LNX2, CTR9, GALM, FAM120A, TAF4B, FANCB, EOMES, C12orf75, GTF2F2, CABP1, IL15, IGSF3, ALDH3B2, HABP2, C4orf46, CNKSR2, OSBPL6, NCOA2, GLOD5, THEM4, DMXL2, RAB32, UBE3A, CEP295, VASN, SRPK2, RCL1, OR5B21, MCTP1, VGLL4, MMS22L, HK3, SBF2, SLC24A1, INTS6L, C6orf89, SPTSSA, RAB39A, NRIP1, CUL3, REPS2, LOXHD1, NRBF2, C17orf78, OAZ2, ABI1, GNAQ, SDF2L1, IFT52, TDRD7, DYSF, SLC39A10, IPO7, ITSN1, TNS3, SNRK, GSTA3, OSGEPL1, LINGO1, CERT1, ATP8B4, NRF1, LPAR4, HACD1, TRAF3IP2, ADRB1, TTLL11, CHRM5, TTC1, KLHL36, SYVN1, EIF4E, CLEC2A, LIF, ITGA9, COL15A1, SCAF8, SH2D1A, HGF, ITGB1BP2, DPP7, AQP8, C7orf33, GASK1B, ARSG, MLH3, ELMO1, TNFSF10, LYPLAL1, ITCH, HEXB, POU5F1B, CCDC171, HERC1, PDE3A, DYNLL2, COL23A1, IFT57, TAX1BP1, PID1, CRLF2, KCNQ5, ARMC3, TMEM123, PNPLA6, RHOBTB3, CX3CR1, TCF4, LIN52, LMO2, UBXN8, ITM2C, ZNF770, HIPK3, PLCL2, NOL7, ARMC7, NR3C1, NAT10, TRIM55, MYB, PKHD1, MAN2A2, PPP2R2A, NEIL3, SGK2, VRK2, RCC1L, OLIG1, TRH, TNKS, LGMN, GLCE, PSMA6, MOB4, SLCO1A2, RASL10B, KRABD4, ADCY3, ARHGAP32, BRAF, NR3C2, LSM3, STAC, ALDH1L2, LIMS3, SLC24A4, GRIA4, ZBTB8A, SLC9A7, PRR5L, IL22, UBE2J1, AP3M1, NET1, OCM2, CKM, IQCK, MAPK10, QSOX2, STAG2, UBE2K, CDC14A, CRTAC1, TGIF2LY, ZNF280D, RIPK2, ZNF292, JARID2, SPATA31C2, DUSP16, TMEM245, NEUROG2, ACBD3, ZNF689, AOX1, SLC16A7, GUCY1A1, PRMT2, ALKBH3, NCAPH, PMP2, MAK16, FHIP1A, MS4A6A, PCSK6, PLXNC1, BMAL2, RNPEP, SPP1, NCBP1, TFPI, HSF2, DNAJC10, TRPS1, BPHL, NDUFAB1, ZCCHC2, CTAG1A, AGA, BOD1, NFU1, GAB3, DACT1, FOXS1, YWHAQ, GAREM1, RP1, MYBPHL, TLL1, RGS13, TOX, MMP7, PPFIBP1, CEP85L, ABCA10, IRF9, A2ML1, PNMA5, AMMECR1, HOOK3, RNF11, H2AJ, RASEF, CHRNB3, LBR, IFRD1, SHH, CLTA, AFF1, PTBP2, ADAMTS20, CTLA4, ABCD3, GNAI1, FBXW12, RFPL4B, EID3, RIOK2, GATAD2B, GLI3, TMEM67, CSGALNACT1, YPEL1, KCNJ13, GGT7, MYOM1, SRPRB, SPANXN3, MRPS23, RAB37, VMP1, SLC6A2, TXK, GCA, THOC2, SEPTIN4, EXOC6, HSD17B6, MICU1, HELZ, RBBP6, KCNMB1, SECISBP2, SEH1L, IFT81, GLDC, MOV10L1, C1D, VCAN, GOLIM4, MAP3K3, NBPF20, PLBD1, STAU2, ALG5, MTF1, GRAMD1B, DCSTAMP, TMEM248, MAP1LC3B2, CAMK1D, PELO, CACNB2, CELF3, GOSR2, C4BPA, DACH1, CCDC30, DNAJB13, MAP3K7CL, DCD, INTS13, CEBPD, COLEC12, CTDP1, IZUMO1R, UXS1, LYZL1, ANKUB1, DNM1L, OR10V1, WASHC3, TLX3, ARX, HLA-E, TMEM44, PTHLH, ARID1B, CCDC149, HDX, REEP3, SAMD4A, ATP2A2, BEX3, ST6GALNAC3, GALNT1, KIF24, CBX5, PLEKHG7, SPDYE1, CACUL1, BLCAP, GON4L, SPMIP7, UNC5D, EGR2, RFLNA, HNRNPLL, NABP1, TIMP3, STAM, CMSS1, FKBP1A, ST8SIA4, POU2F1, FRYL, GDF5, HRH1, ABCA13, COX6A2, ZNF532, VPS35L, TMEM177, COPS5, DCAF8L1, RHOT1, AP1S2, SNX18, SLC24A5, GALNT7, LRRN1, NDUFAF7, PCGF3, GPR78, CLCN5, RHBDD1, TRERF1, SELENOO, TRIB1, OXER1, INTU, ADRB3, PTDSS2, CC2D2A, VPS13B, GOLGA4, PRKCB, NFKBID, SP4, SLC6A20, ZMYND11, CCDC91, MAP7, DAPK2, PTH2R, OR4F29, WDR11, MSH6, GCOM1, TESPA1, PPIP5K2, ALCAM, ARMC12, DEPDC4, COXFA4, AADACL4, VKORC1L1, NEDD4L, INPP5F, LPAR1, ABCD4, AARSD1, MAEL, CARD18, GALNT10, CCL4L2, CLK3, AVPR1B, JADE3, WASF1, ESD, HOMER1, GFOD1, LIPG, NOCT, HS3ST3A1, WDR1, PARG, CAST, ENO4, BMP2K, PPIAL4C, SCGB1A1, KANSL1, TMTC2, LLGL2, ICA1, VSX2, MB21D2, CPPED1, CLPB, CDK13, CYP8B1, PYDC1, ROCK2, PARP8, TEC, IGLL1, MARCKS, KCNJ1, OSTN, NSUN2, TLR2, TMCO5A, SLC25A52, SLC8A1, SPAG16, PRPF18, ZFP3, CEP68, PTPRQ, ZZZ3, ANK3, NMB, DCAF17, GZF1, SCRN1, ZNF536, SMIM20, SKOR1, PRSS35, MTIF3, NFKBIA, CD69, SNX31, GCNT1, MINDY3, PAPSS1, EPS8L3, FYN, FBXO41, OSBPL9, SCML4, RAD51B, SERPINI2, ADAM30, RPL15, DNAI7, ITGA6, LRRC1, SAMHD1, TMEM131L, GPR6, BHLHE22, RIMKLB, QKI, UBE2D2, PAG1, NREP, C9orf85, DAOA, SPOCK3, GPR180, SMURF1, ERBIN, PLAAT2, CCR9, SCFD2, PCSK5, DCT, CD300A, SDHAF3, NCK1, UPF3B, ATP1A4, B4GALT6, IGFBP7, PPP4R1, DNAJC5B, MANSC1, PIKFYVE, FSTL1, UVRAG, SLC14A2, TMED8, KCNA3, AKAP13, UFM1, TCHP, CDKL5, HLA-DQB1, CYRIB, WNT16, ARRDC3, ANO5, CDH5, PHACTR1, STARD3NL, FCSK, DHX36, SNTB1, CHCHD5, OXR1, HAPLN1, CEP20, CLXN, PTPRK, LRRC31, BBX, CCR3, PIK3C3, PODN, NCKAP5L, ETF1, CITED2, RAP1GAP2, LTBP2, SESN1, CISD1, SLC41A2, FOXO3, TM2D3, WIPI1, SHROOM2, SESN3, KDR, PGPEP1, RNF125, RNF152, NFASC, GYS1, SLCO2A1, PHAF1, ZNF182, MED6, CACNA2D1, BRIP1, POU4F1, MAML3, OR6K3, FRY, RAF1, MARCHF1, APLN, SCCPDH, PDHA1, TNIK, RORA, PMCH, EYA1, APOO, KCNQ3, SIRPB1, YTHDF3, EPHA2, GPC4, LRRC70, SS18L1, FOXC1, CNGB1, LHFPL7, CCNC, TRPV4, UBE2E3, NIBAN1, SSH2, CASD1, PUM3, ETNK1, KL, SLC66A3, DOCK10, AK3, C12orf71, KLHL42, NHEJ1, SGSM3, RANBP17, DDX59, TBC1D3H, OTUD1, INSM1, HIVEP2, AFF2, SOD3, CCDC63, PDE8A, MORN3, AMZ1, FLI1, UBXN2B, MAK, ATP6V1G3, ERMN, GOLPH3, CCT8L2, EXOC6B, SLTM, ZBTB20, OMA1, DIPK1A, NCOA7, ACSM4, ZNF521, SND1, ENTHD1, TRIO, SVIL, POLE4, PTS, GABRB1, CFAP20DC, CRYZL1, CAPZA2, DPY19L2, SLC10A7, ECM2, ARMCX2, EEPD1, RUNX1, ARL2BP, POU2AF2, PELI2, CYB5R4, DDX10, SYBU, DTWD1, UPP2, MALSU1, ALG13, EIF3M, BTLA, TMEM170B, BARD1, CBLB, CXCR6, DGAT2, ARHGEF10, BCL7A, CRISPLD2, HINFP, TIAM2, NCF1, PDCL3, CST9, TMX4, NCOA1, BMP3, DCUN1D4, OTULINL, XBP1, FIGNL1, LDLRAD3, NIFK, GMPS, RHOU, CD24, SLC25A51, ST3GAL4, HECTD1, IRF6, PPIAL4G, ARID3B, FGF13, NPAS1, GRID1, SPTLC2, GRAMD2B, DUSP29, CD160, CLCN4, CEP170, PEBP1, KCNJ6, CARMIL1, ANKFN1, SFTPA2, ME2, HSPA9, ARHGEF4, ADGRL2, SUCLA2, TOPAZ1, ANKFY1, CTDSPL2, LDLRAD4, TSC22D1, PHF20L1, BCLAF1, RIPOR2, CA8, SLC7A6OS, UST, ZNF589, FSD1L, ZBTB18, COL24A1, CYP2J2, TIMM21, MBP, PRF1, MSL2, NDP, CELA1, PIK3R1, COG3, CTAGE4, SEL1L3, MRPS10, BDH2, SGK1, MCMDC2, ANXA10, TFAP2B, GALC, TANC2, IRF1, CENPE, CCDC88C, AZIN1, HMBOX1, EDIL3, ATP5MC1, MLLT10, SV2C, IL1R1, HEMK2, KLF4, ENOX2, SNX7, PANK1, FGD3, FOXP1, DUT, ADGRL4, ASCL3, STK24, PDSS2, RIC1, HAVCR2, ALPP, PCP4L1, KHDRBS2, STK17B, USP11, BBS9, MIER1, SRI, SACK1B, ADRA2A, CCNYL1, SPATA6, PSD3, IFNB1, MIXL1, RGS10, GBE1, LTA4H, CLASP2, ENOSF1, SHTN1, KLF2, ZEB1, HIVEP1, MEP1A, COPS7A, NKAIN2, KBTBD8, DRC8, NCR3LG1, SPAG4, PIGU, CCND1, CD58, LYPD8, EFNA5, F9, KCNH7, FHL1, TOMM6, CLINT1, ANKRD55, PRKX, ZNF219, SENP5, MLF1, MAST2, AADAC, CNOT7, SMAP1, ACOXL, IQGAP1, LCORL, CLCN3, NSMCE2, RCAN2, SLC2A9, ATRX, PRR3, CYP1A1, RB1CC1, FAM120B, RNLS, CREB5, ZNF621, MAST4, ENPEP, F2RL1, KCTD1, SAV1, ZMAT4, SCMH1, AP1AR, MITF, SMAD4, MOSPD1, TIPARP, RAB40A, MS4A1, MAP1S, TOP1, PIEZO2, SSBP2, PROKR1, ERG28, AGPS, PHGDH, TWIST1, APOBEC1, RASSF10, RUFY1, DAW1, SLC18A2, ANKS1A, SCYL3, DSG3, OVCH1, LRRC32, OTULIN, GAS2L3, RAPGEF5, SPIDR, ENPP4, CBX1, HMGN5, ST6GALNAC5, CYLD, RAB2A, ASRGL1, MYL9, SIK2, RTN3, SMARCA1, KAZN, C1orf141, IL1RAP, GLS2, TBL1X, PXYLP1, NDUFAF6, P2RX5, QTMAN, HLA-DQA2, APELA, ZFHX3, CACNG1, RRAGB, COX7B2, GJC3, USP6NL, XPO4, WLS, RHOBTB1, SPECC1, OR10P1, CP, OPHN1, LRFN4, DENND5B, TNFAIP8, TAB3, PLEK, TLR7, CDCA7L, NSMCE3, NRP2, KCNA4, ZNF487, OMG, KIF5C, PIP5K1B, MYBPC1, A4GALT, TCEA1, TMEM17, SPAG9, FUCA1, RBPJ, SIM1, PIK3R4, ABCA7, UTRN, AFF3, USP25, LRRC30, DRD5, GPR149, ST8SIA1, GJA10, UGP2, DLG1, NEURL1B, BCKDHB, ADAMTS12, CD302, CD5L, ATG13, CACNB4, MICU2, STC1, RGS18, SPDYE8, TULP4, PLA2G4A, ANXA1, POLR3GL, PLAC8, FASLG, GMNN, UBE2H, NEMP2, LRFN5, B3GNT5, RAP1GDS1, XYLT1, TMPRSS11D, PHLDA1, CRB1, SORBS3, MYL6B, TOMM20L, FAF1, GPR88, RGS17, PPP1R1C, KLF6, NLGN3, TBC1D9, FABP2, AK5, DNAAF10, THADA, FAM170A, TLK1, RUNX2, TMTC1, FECH, DICER1, PDS5A, CD48, RHEX, CCDC28A, CHRM3, SH2B3, DUSP26, FAM9B, CDC16, PHKB, IER5, PLS3, FGL2, MGST2, IKBIP, SLC24A2, SDK1, CD163, TYW1, NUBPL, XPR1, CLDN10, BEND3, PTPRC, ASMTL, PGPEP1L, CYP27A1, CDK5R1, PRMT2IP, BCORL1, PDE11A, TPD52L1, AGR3, GPR160, HCRTR2, SLC6A11, DSPP, PGAM4, SLC30A5, TENT5A, HTR3B, ARFIP1, PPM1B, HEG1, ARHGAP15, SLC4A8, AP4B1, GIMAP7, MATCAP2, TNFSF8, ARSD, SERPINE2, PPIAL4A, ZNF438, PTCHD3, GARNL3, SLC1A6, SATB1, NPIPB9, MGST1, LOXL2, SOX17, ATP6V0A4, MEMO1, INO80C, KDM2A, SLC38A11, PHACTR2, ATP2B1, GLO1, ENPP6, ZER1, GALNTL6, PRDX5, DCLK2, CAMSAP3, DYNC1LI2, GUCY2F, DYNLT5, NRXN3, CLSPN, MRC2, CERS6, PGC, ZNF423, IRX3, PDP1, KIAA0586, RSRC1, TWSG1, ZBTB14, EHMT2, DEPTOR, DNAH7, NPIPB3, SFMBT2, ADTRP, SLMAP, CR2, LRIG1, HAO1, UGGT2, MTMR10, ATXN10, TPST1, CD99, SKAP2, UBE2V1, OSGIN2, MCF2, KRR1, RIN2, P2RY8, ABCC2, RCC1, HMOX2, SETD7, STN1, SNX30, CPM, MELK, FBXW4, AUP1, RAB28, TOP3B, GRB10, QRSL1, DCK, KRCC1, RAPGEF6, ATG10, PPM1K, BICD1, XCL1, BCOR, TEX2, SPOPL, CDC42EP3, CYSLTR2, CUL2, STRAP, XRCC2, GPR142, NECTIN1, DPH6, IQGAP2, PHF8, PLD1, RFK, TBCEL, C1GALT1, TMEM185A, JAK1, NDUFV2, CCNI, CMTM4, GINS3, DGKD, SLC44A1, SYT1, PATL1, FAM174A, PAK1, ITFG1, RIT2, ACOT6, CCDC146, RNASE8, SLC3A1, UMPS, KDM4C, TAFA2, ATP9B, RNF38, FBN2, BCLAF3, TLE2, PRPF40A, CH25H, ST3GAL1, PACRG, CR1, ELN, VIT, FGF20, PLEKHA1, AOAH, RASSF2, SMIM35, SLC22A16, PES1, SMIM23, TLN2, CCNA1, SNX13, KCNK9, TMPRSS11E, MSR1, SPATA24, MSRB3, DHRS9, SAP18, FBXO30, PIK3CB, SERPINB7, SLCO4C1, SPIC, ZNF804A, ABCA9, DAP, BPIFC, NAPEPLD, ARHGAP22, ACAA1, DYNC1I2, EVI5L, TEX101, NR1H4, CLIC5, SLC7A6, ACP6, XKR9, MOXD1, PPP1R12A, PYGL, NLGN4X, CD55, CHCT1, FAM3D, NLK, HMCN2, USF3, SHLD1, ATP5MC3, IL13RA1, TMSB4X, BTBD3, AKT2, CSMD3, NUP153, NXN, LRRIQ4, INTS8, ABHD17B, FIG4, CHRFAM7A, SCGN, PLCB4, SLC9C1, DENND4C, ABTB3, C1QTNF7, KCNAB1, IL1RAPL1, TMEM218, CEP164, STMN2, APOH, GUCA1C, HSPA13, UBE2U, NDUFAF1, DIS3, TBXAS1, MED28, PSMD14, MAPK8, BHLHE40, PLD6, GET4, BRPF3, ACADS, CYYR1, RIGI, JADE1, NSUN5, PAK3, SMG6, SPRY2, RYBP, SERPINB1, MEX3C, GABPB2, RTTN, IL20RB, CD200R1, ZCCHC9, WDR26, UBE2G1, FANCC, ITGA8, TUBA1A, SEMA3E, PCSK1, GGACT, BRD4, CADM4, ITGB5, OR9A4, ARFGEF1, YAF2, OLA1, MC4R, TRAPPC9, USP9X, CTNNB1, CNEP1R1, PGM2, DAAM1, LARGE2, ZFAND3, GPSM2, ARID5B, AKAP5, ENDOU, MTCL1, FAM13A, BCL2L15, TNFSF4, EPC2, VAMP3, RRAS2, ANKS1B, EIF5AL1, APH1B, MED13L, FRMD4A, TASOR, KCNQ1, TSPYL5, SLC20A2, HLF, COPRS, GYPC, PARN, KIF21B, KSR1, ACSL4, AP3M2, COQ2, SKIL, DUSP6, SLC4A11, ZFP36L2, PTK7, LEPR, LRRC37A2, ZFHX4, LDLRAD2, SC5D, SULT1B1, PLCXD2, SERPINB10, ORC3, ASIC2, ADGRF1, CCDC170, PYGM, PLEKHB1, TGFBR3, DAAM2, RAD52, SMIM10, PRPS2, CREM, CLDN23, AKAP7, MYOF, CCNT2, FBXL5, HSD11B2, RAB40AL, PIAS4, SCHIP1, RAB3IP, MAFB, LRRC4, ARL11, EREG, INSC, TMEM268, ARHGEF26, GPR143, HBP1, MYL10, C1orf87, SDK2, GC, PRKD3, FMN1, CNTLN, CSF2RB, MYOZ2, CLEC2D, USP40, DIPK2B, MUTYH, HDC, BTBD2, ASAP2, DENND6A, NBEA, PPME1, SPATS2L, ALG10, DAPK1, RGS12, WNK1, NAA20, SKAP1, USP47, ADK, NF1, C1orf146, TLK2, AHNAK, NID1, PARD3B, CCDC102B, IGSF21, TRIM59, VPS36, CIT, KIAA1958, S1PR3, NAA40, KCNK17, UIMC1, FOXD4L5, HORMAD2, PADI1, SETD2, FAM107B, CYCS, CORIN, MIA, GPR19, TLCD3B, CFAP126, DNAJC1, SHISAL2A, YWHAZ, SMARCA2, COPS8, USPL1, KLC1, TSN, PTF1A, MSRA, EPHB1, USP10, SIL1, PSMD1, PRKCE, TASL, ZDHHC7, VGLL3, DLGAP1, SH3GL3, ITM2B, ZBED1, UBAP2, FOXJ1, REEP5, USP35, AHR, PIGN, CYTL1, KIF22, ANKRD28, TESC, POLR2M, UBP1, MSL3, FER1L5, CD34, SFI1, AGPAT5, PPP2R5E, CIRSR, ATG5, NDUFC1, IFT88, BCL6, RGPD3, SPRY1, TMEM260, FOXN2, PDGFC, MYO5A, POLR1D, STARD8, COMMD1, NAV3, PPP1R21, PXT1, LTF, OTP, HSP90AA1, RAB10, PHTF1, GORASP2, GPR15, MNMIP1, CAMTA1, PRPF40B, FCGR1A, PLAT, MED18, DNMT3L, SH3KBP1, ABCC4, TLR5, PODXL2, CKAP4, NLN, MAP6D1, SCAI, PDE9A, FBXW7, RMDN2, UBAC2, EFNB1, TMEM100, CTSC, GLG1, COL25A1, KTN1, LRRFIP2, CSNK1G3, RNF182, SPATA45, RBKS, GTF2IRD1, PRR11, ITPR2, UBE2W, MPHOSPH6, ARK2C, MBOAT1, OTC, TRAK2, GPAM, PARD3, CALCRL, RGMA, OGFOD3, WDR25, ADAM28, BMP5, F2RL3, SEMA3D, GSK3B, ADGRB3, CAPN2, DOCK5, NME6, TRAP1, GIMAP2, MEF2A, PIWIL4, IFNGR1, CMPK2, PWWP2A, ZNF860, HP1BP3, ADORA2B, PMAIP1, HACD4, CDK6, LY86, BLMH, RPL31, AKT3, MYCBP2, NR5A2, NAALADL2, MUC19, SACM1L, HTR2C, ATP6V0D2, ATP11C, RHOXF2B, ERP29, PRDM1, SMS, STAT3, BPNT2, CLDN15, KRABD3, TNFSF12-TNFSF13, FAM227B, SLC7A11, DDX3X, NSMAF, HMSD, PADI3, SLC38A9, USP44, PAAF1, COG2, DAD1, ACSL3, CTSK, C10orf67, SSUH2, PLXDC2, FBXO42, DHX15, RNF217, NUCKS1, CNOT4, NEK11, HTR3A, RPA4, GNL3L, ATOSA, GAPVD1, RBBP5, AP5M1, BACH2, SPNS3, SCAP, FZD1, MTCL3, SPRED1, RAP2B, FGF1, HTR1F, CDK17, SRRM3, DIPK2A, APBB2, MAP3K13, GALNT14, NEGR1, GDF7, PDZD8, GSG1, ROCK1, TBC1D5, CDK1, ADGRL3, CLOCK, PRDM14, PGBD3, DCAF10, MTHFD1L, RPN2, NAV2, ZNF608, SEMA3C, EFCAB13, CACHD1, PGRMC1, FOXD2, MMADHC, UPF2, INMT, EPDR1, PTGER4, CHMP4B, VWF, RECK, SINHCAF, ENOX1, TERF1, CASP10, PIAS1, NUP93, GRPR, MGAT4A, CLRN1, SCAF4, SCRG1, NR6A1, B3GALNT2, TTI2, OR2S2, HMGA1, DCAF7, DOCK4, TRAF4, OR1A1, CCNL1, SMNDC1, LAT, DUS3L, LIMCH1, ABR, HNRNPH3, PACRGL, ECE1, CHST15, CHRNA6, CNTNAP3, FAM156A, UTS2, B3GNT3, C1orf105, RPS6KL1, ARL15, FST, NPIPA2, CFAP410, PIF1, SOCS5, MSANTD4, PROK2, MKI67, IPO8, HAPSTR1, CEBPG, AKAP12, CD164, HNRNPA1L2, PALLD, ADCY8, ZSCAN2, GPBP1, PAM, MAP3K10, INPP4B, MANF, PDE8B, HMGB1, IPCEF1, RNF2, IP6K3, TGFBR2, PRKAR1A, RLF, DCBLD1, NETO2, SELP, NT5M, ARHGEF16, TBC1D19, KANSL1L, SUB1, BRF1, SLC35B1, GADL1, TFEC, ZSCAN5A, SCLT1, CNBD2, LRRC8D, C11orf97, TBC1D4, GGTLC2, PARP15, GFOD2, CDCA7, PITRM1, CCDC50, PLXNA2, LIX1, SUMO4, TSPAN7, SYK, SLC25A37, KBTBD11, STIM2, MAPK14, MTFR2, MAMLD1, ABTB1, CMBL, SHCBP1, RAB3D, TRIB2, TCAIM, ACP3, TMEM207, KMT5B, PTCHD4, ADCY9, A3GALT2, SESTD1, SNX16, IRAG2, PROX2, SOSTDC1, SNX24, SLC10A3, CALHM5, RPS15A, PLCB1, COL21A1, TRAF3, CNTF, RNF44, PTPRU, GPR39, NPIPA7, CCDC196, RAPGEF1, PRPF3, UBE2E2, MBOAT4, ETV6, ADSS1, TFCP2, SPAG1, HPD, MN1, CNOT6L, MECOM, EFHC2, NFIA, CYP7B1, HIP1R, TRIM33, DOCK11, NUP160, CFAP91, SP110, OTOA, SYNJ1, NSUN4, P2RX4, FAR2, ARHGAP24, CCDC82, CHRNA9, RNGTT, TARBP1, LHFPL2, NPIPA1, MAPKAP1, DERA, MPZ, FYCO1, AGAP4, SETMAR, SHOX, ERC1, FBXL19, DPPA2, CEP41, NTAN1, TOR1AIP1, SLC38A1, OR13A1, WDR41, UACA, FHDC1, KIRREL1, TXNDC8, EIF3H, INTS14, HSPB1, TLR4, YIPF7, ADO, GATM, TP73, FAM110B, SCN4B, PPP1R14C, POMP, TCF12, DUSP10, USP49, GMDS, LYPD4, MCMBP, EMX1, IL18RAP, ASPH, RPS6KA3, METTL9, CAMK2D, BCL11B, STS, ALPK1, PRLHR, MACF1, CPQ, RNF144A, NTPCR, FXYD4, BTBD9, EVI5, LAMP2, ENPP2, STMN4, PDE4D, ZNF275, ALDH18A1, SAP25, HPS3, NCALD, THRAP3, HDAC9, ARHGEF28, REG3G, SMIM14, PNMA2, ANO6, SLC4A7, SELENOP, CD244, CNTRL, ACSS2, DST, RHOB, PKP4, MCUR1, MYLK, FSTL5, ZNF658, KRTAP19-8, HSD17B12, REPS1, NEDD9, ZBED3, SLC1A3, ZNF648, OR8D1, BCAT1, ZFAND6, CROCC, SOWAHD, TET2, DNAI3, RSL24D1, SPATA31D1, B4GALT5, KCNIP2, TAB2, PAGE1, UAP1, MAPK13, PLAGL1, SEMA3A, ZSWIM4, HERC6, SCML1, MAP7D3, IMPDH1, TRIM8, ATP6V1A, RTL5, INPP1, BEX4, AQP9, TARP, KPNA1, B3GALNT1, IL36R, PAPOLG, PDK3, ACTR3C, HPS6, STX7, EIF1B, LRRN3, INHBB, FLT1, BCAS1, PJA2, MAP2K6, MPC2, RBL2, NIN, RIOK1, ATP11B, STON1-GTF2A1L, RHOH, CA13, PTEN, COMMD8, FGFR1OP2, TMEM60, TMEM65, AGO3, TMEM161A, KCNK12, EPSTI1, ADRA1D, BCAS2, KIF1B, DCTD, AK4, LRCH1, EPHX2, SPATA18, CHD7, UCK1, FOXN3, CCKAR, COMMD6, CPNE8, EIF3C, SCD5, ARID1A, NPIPB6, MTAP, SERF1A, RND2, APC, PRR16, SASH3, C16orf78, PIERCE2, CALCB, EAF2, RFX3, ESR1, GTF2IRD2, CXCR4, MYH11, KRT80, PAPSS2, C18orf21, ZNF750, SLFN11, FHL2, KIF26B, KRT24, SRD5A3, UPK3BL1, PIGK, MGME1, HINT1, SHISA2, FGFBP3, RBMY1D, SCD, PIGA, ANGPT1, GTF3A, CNPY1, MRPL3, FBXO34, CLPTM1L, LRRCC1, SPEF2, GPKOW, SH3TC2, VWA5A, FAM8A1, FIGNL2, NPL, SLC9A9, SIN3A, NRG1, TRAK1, TUT4, PCCA, AGAP9, TMEM131, KYNU, MEF2C, KLHL13, KCNJ2, LIMA1, TNFRSF9, SLAIN1, NOAZFP, WWOX, RS1, SGMS2, EHBP1, MIX23, RBMS1, NDRG3, CYRIA, YWHAH, ABHD5, PRR23E
Column: cr20161x8.xlsx-2M_Mb_spec_Ew-Unnamed_13

Paper: PMC4746609 (part 2 of 7)
